Paper: PMC5342454
Gene lists read by software from the paper's tables and supplementary files (Rummagene). Names were converted to human gene symbols, whatever the organism studied; row order is not kept.

Column: oncotarget-07-55789.nxml--New_nomenclature
Caption: KATs, localized both in the nucleus and cytoplasm, have been identified in human cells [**1**]  Lysine acetyltransferases (KATs) familyCBPP300HAT1GCN5pCAFELP3MEC-17Tip60MOZMORFHBO1MOF
Genes (13): AADAT, CREBBP, ELP3, EP300, KAT2A, KAT2B, KAT5, KAT6A, KAT6B, KAT7, KAT8, KYAT3, SLC33A1

Column: oncotarget-07-55789.nxml--Former_name_in_human
Caption: KATs, localized both in the nucleus and cytoplasm, have been identified in human cells [**1**]  Lysine acetyltransferases (KATs) familyCBPP300HAT1GCN5pCAFELP3MEC-17Tip60MOZMORFHBO1MOF
Genes (7): ELP3, HAT1, KAT2A, KAT6A, KAT6B, KAT7, KAT8
